Gene lists read by software from the paper's tables and supplementary files (Rummagene). Names were converted to human gene symbols, whatever the organism studied; row order is not kept.

Genes (333): BANK1 LRSAM1 CHI3L2 SLC25A32 CACNA1D INS PLEC GNA12 TSHR ETS1 CLCF1 FOXC1 ADAM17 PLEKHG1 TRMT61A C6orf132 MYL5 MUSK PSMA6 MAGEL2 KDM1A PIK3R2 C5orf52 CUL9 GOLPH3L ACOT7 SLC4A8 SMIM20 CDK10 MPO CRISPLD1 CHMP6 FDFT1 PRF1 LRFN4 C22orf39 GPR146 PSRC1 ZAR1 TTL AUTS2 MUC5B TET3 TBL1XR1 PODXL DGKQ AKAP6 CREB5 STK32C ABLIM3 KCTD4 CERS1 NPC1 CD2 B4GALT2 CCDC62 AHR CFAP20DC LRRFIP1 NEXN NBN GIMAP7 CNPY3 TNFAIP2 PPCDC ECHDC2 TPO PNMA8A CLIC3 HTR1F CDH9 WASF2 CLEC17A CFAP65 GOSR1 AVP GBA3 PPM1M RORA PRX NRARP STARD4 RUNX3 NR2F2 TRERF1 AMN USE1 GNAS KLF14 TUBB NKG7 SDF2L1 FDX2 CPSF2 TNFSF9 TCERG1L BCLAF1 CCND1 NEDD9 FKBP5 RPTOR PIGG MUSTN1 NKX2-8 SYT15 CARD11 VAMP5 PITPNA SYNJ2 PDE4D E2F5 ZNF296 PCK2 KIFC1 BCL11B SKI HDGFL1 GALNT2 DENND1B CD28 APCDD1L CIB3 RASA3 CAVIN3 TESPA1 HSPA5 SLC39A13 PRDX5 CYFIP1 AGPAT4 OAS3 PEX10 STAT5A GABRD HLA-DOB PILRB CAPZB PDCD6IP RXFP3 PLEKHB2 PXDC1 EXOSC2 EVX1 FLNC CCDC88A SYTL2 CDK6 USP37 COL18A1 KRTAP5-11 SLC29A3 CASS4 TRIM15 RPS6KA2 HHIPL2 BIN1 MAPKAPK2 TGFB1 MUC4 RPS18 DENND2D RUSC1 MNX1 LAMC2 CREM SOCS1 CAMK2G COL5A3 CSPG4 RHOF RAB27A SLA CR1 ARPIN MEF2C LIX1L PPP1R8 MGAT5 DDAH1 GPR18 CARNS1 PAQR5 ADCY6 VGLL4 ITPR2 PDRG1 INTS1 CRLS1 CHRM4 RYBP TRPV3 RILP SLC14A1 PDGFRL BMP6 LOXL4 COL5A1 ANO1 CPSF4L KCNMA1 GRK6 C16orf86 STRA8 CCDC83 ZBTB7A MUCL3 PFKFB3 KCNC2 PTPRN2 ZFR RING1 CYP2W1 TP63 DAXX CTF1 ANKS1B SH3BP2 KIF26A GAPDH KRT6B LIN7B EFEMP1 PDZD2 KRIT1 WDFY1 PPP3CC NTM ZC3H3 USP42 ALDH2 SREBF1 EIF3L TCF23 PGPEP1L BDH1 ENTR1 ZBTB7B ARHGAP22 TESMIN REV1 TCP11 MICAL1 SLC37A3 NPTX1 KAZN NTN5 VPS25 SMARCD2 DST TCTN3 KCNN3 PIP4K2A PLEKHG7 LMNTD2 SLC5A2 AKNAD1 ZNF862 OSBPL10 SLC7A11 CALCOCO1 CDA ATOSB GATA2 ASAP1 ZNF860 DYM CDH6 SEPTIN11 CAMK2A RDH14 POC5 PTPRG KRT19 ATOX1 TRAPPC9 FBXW12 CYB5R4 SLC25A45 ADAMTS20 PIK3IP1 PKN1 PPP1R27 CLDND2 CAPN13 DHFR2 METTL22 EFCAB13 MICA STK38L FBP1 NEDD1 EHD4 DNAJB12 CDH10 RSPO2 TUBB4A IL10RA NAP1L4 PPM1F ELK3 ZNF750 NEDD4L SNAPC5 SMAD7 ABCG1 DUSP6 CCDC154 AFMID KCNK15 PDE4DIP COL11A2 MATR3 FOXK1 APBA2 DNASE2 SDC3 IL17RC ASNSD1 NKX6-2 PRKCZ COL2A1 ARID5B RIMS2 PDE8A RALGDS ASIC1 POM121L2 RGL4 TP53I11 HYAL3 ASCC1 SCARB2 FBXO44
Column: 41467_2020_15065_MOESM4_ESM.xlsx-Meta_MOA-Unnamed_3
Caption: conducted PD MWAS meta-analyses of MOA and MOMENT results for 229,071 CpG probes in 11**3**  Supplementary Dataset 3

Genes (245): HOXB2 TMUB1 FKBP5 ASAP1 MICA COL16A1 ARPIN ZNF878 PTPN12 SMYD3 TTC36 PCGF3 CFAP65 NR2F2 PRDM8 RAP2B NRP1 FLVCR1 ARNT2 PPP1R27 HHIPL2 FRMD4B NIBAN1 SERPINE1 ACP6 VPS37B PSEN2 TMC4 HTR3D ABCC2 DHX58 AMD1 STAR MROH2B RNASE2 RPS6KA2 WASF2 HTR1F CCDC102A CAPZB PLXNB2 SETBP1 SLC36A2 GJA10 CABLES2 LIMK1 NANOS3 TUBB LAMA5 CDH6 TM9SF4 NDUFB10 HNRNPD SH3BP4 CLNK CREB1 TPO SLC12A6 HYAL2 RAMP2 KIF26A TSPAN17 ACTRT2 IGFBP3 CDC6 TMEM154 KIAA0930 ADAMTS20 SLC46A3 TACC1 MYH11 GOLT1A PRKCZ STK40 SLC9C1 ABHD8 CARS2 LYPLA2 PDRG1 GNA12 DPPA2 LMNA ADAM19 NEUROG2 EHMT2 LPIN2 PPM1N NAGS RHOF BMP6 RGS12 RIMBP2 COL18A1 KCNQ1 EHD1 CFAP251 LSM14A RORA PARP1 HSPA5 FFAR4 STAT5A PILRB CCDC88B ZNF396 MS4A6A STK39 TMEM87B CPSF4L SALL3 SESN2 DOCK3 CAMK2A TCERG1L TBL1XR1 ATAD3B RILP EPHX3 CLDND2 PHLDB1 PTPRE IGSF10 STRA8 FDFT1 TRIM10 SMARCC2 TNRC6C COL5A3 TRAPPC9 MATN1 LEMD2 TNFRSF17 UNC13C CEND1 CD276 ANK1 RFFL PROC SDCCAG8 ASCC1 AGER RIMKLB GIMAP7 TP53INP2 CHMP6 LRFN1 ITPKB CFAP20DC ZNF267 S100A2 CR1 NXF1 NOTCH1 CPEB1 PDE4B ZIK1 B3GNT5 ECE1 RBM47 SLC7A11 LDLRAD4 TESMIN PHF11 ENGASE CPEB4 LAMB2 UACA DRD4 PWP1 RUNX3 METTL22 PKM KCTD15 ALAS1 CARHSP1 PC PTX4 SLC7A5 STK32C NAT16 LYL1 EDEM3 BDKRB1 AZIN1 EYA2 BDH1 ADSS1 CD34 USP22 TPPP PKDCC RIN1 PRDX5 TAP2 RXFP3 CIDEA ANO1 USP19 ACVR2A SLC1A5 MCF2L NCOR2 PGPEP1L SORL1 ORAI2 FCRL4 PTPRG SBNO2 MRAS SCARB2 PLPP3 ZC2HC1B PTTG1IP ARID5A IRF4 CELSR3 RNF19A SEPTIN9 DYRK4 HDAC7 BCL11A CDPF1 DDAH1 FLNC PHLDB2 JAML SLC5A9 TREX1 CMTM7 SKI GFPT1 TRAF3IP2 THEM6 RIC3 PTDSS1 SLC7A14 TOR4A RAD51B ESYT3 FAM168A COL5A1 SETD7 AKAP6 ARID5B IFT88
Column: 41467_2020_15065_MOESM4_ESM.xlsx-Meta_MOMENT-Unnamed_3
Caption: conducted PD MWAS meta-analyses of MOA and MOMENT results for 229,071 CpG probes in 11**3**  Supplementary Dataset 3

Genes (158): SIX2 RBMS1 ZNF648 TMEM204 SLC9C1 AFAP1 ZNF23 WAPL CR1 DHFR2 RPTOR KDF1 NFIC GNB3 TAF2 SPATS1 SPINT4 CHRAC1 NUBP1 POC5 DYNLL1 HLA-DOA RAP2B TSBP1 SYT5 KCNC2 ZNF608 TMEM132D CD151 MPL SDCCAG8 PKHD1L1 APBB2 ZNF219 GMIP TIMM44 TBX5 MUC6 INPP5A GUCA2B ADGRA1 GADD45B THADA EPPK1 TNXB GRPEL1 PPP1R10 CACNA1E TP53 RAD51B KLK12 METTL22 MYL10 RNF182 TUBB DNMT3B CDK6 ILF3 SPTBN4 CCR4 GNAS CHST8 DMTN SLF2 ANKK1 ZNF74 TGFBR2 LRTM2 SLC35E2B GPR25 TPO GRIN1 MTHFD1L LIX1L CDH10 CSNK2A3 EPB41L4A SLC19A1 ZNF469 NOX5 C10orf53 NGF ZNF560 SDK1 SOCS4 KIFC3 EHMT1 FKBP5 PELI2 MSI1 IER2 WNT5B HLA-DQB2 PAPSS1 KRR1 GLI2 RNF166 ARTN KCNK3 B3GALT4 PREP USP42 PIAS2 SNAPC3 DYRK4 FAM171A1 SLC8A1 BRINP2 LHX1 COL2A1 TPCN2 MLNR ARC CDH4 SOX14 DST BHLHE41 TLE2 RORC NTF3 FKBP9 ATP2C1 GPC5 ATP5PD RNF130 ANKRD33B KCNN4 RBFOX3 TTC6 FAM53A PAX1 RYBP PPP1R3G ACTRT2 RBM44 PMEPA1 PEG10 RARB RFX4 SRMS MED12L GIMAP7 ACTN2 NKX6-2 CLPP HLA-DRA VWA1 KCNK2 ANKRD28 NOVA1 GAREM1 E2F5 FOXB2 PIK3R1 SLC47A2 EIF3F SLC25A10 H2AJ
Column: 41467_2020_15065_MOESM3_ESM.xlsx-PEG_MOA-Unnamed_3
Caption: Next, we performed mixed linear model-based association testing of **2**  Supplementary Dataset 2

Genes (213): ADGRG1 GPR157 MDGA1 HMGA2 TNXB IGFN1 CAV3 PEG10 FRMD6 MAB21L3 MOB2 NECAB2 TTC6 CCHCR1 CRYBG2 CES4A ANKRD30BL IGFBP3 PKDCC NFIC SLC1A5 SLC25A10 ITPKB SKI DMTN MAGI2 ATP8B3 GPSM3 PHLDB1 NINJ2 NTRK1 RANBP1 MTA3 RNF130 PGRMC2 PRDM1 KIAA0930 TNFRSF25 ARC TFB1M MUC5AC ANKK1 RTN2 TMUB1 MS4A7 MYO9B CTTN LMX1B NIBAN1 CSF3R P2RX2 LMO7 MESP2 KCNG2 COL2A1 ADAM8 TCOF1 TCIRG1 NOX5 SDCCAG8 SOCS2 TIMM44 SLC35E2B CEND1 FDX1 SNX9 GUK1 TMEM132D SALL3 MASTL MYH7 SLC12A6 GIMAP7 RASA3 CDH4 PTPRN2 SLC8A1 CCNY FKBP9 SPINT4 ROBO3 GLI2 TTC19 KICS2 KCNN4 VAMP3 GNAT1 MYLK3 HLA-DQB2 RUVBL1 NTF3 F7 GRPEL1 EHMT1 MTG2 GPR132 SGK2 NSMCE3 H2AJ NOVA1 DNAJC3 SHANK3 GLS DBNDD2 HEPACAM2 TRPV4 EGR1 INPP5A CNTN1 SNRPD2 ARHGAP17 LHX9 FOXN1 ZNF219 PDE9A ATP1A4 LILRB4 PDE8A TUBB DAPK3 ZNF23 SEC16A PDE4B ATXN10 COL18A1 CDH5 SATB2 DTD2 PCSK9 NSG1 GJB2 PARD3B SENP6 MPL ALDH1A2 LDLRAD2 RORC SEPTIN11 FAT3 DUSP26 CASZ1 CR1 GSN KIFC1 MAP1B CHRAC1 MUC5B METTL22 PAX1 AUNIP SIX2 DNAH3 PPCS EPHB4 MXD4 CACNG7 TOR1AIP2 PAX6 TRABD ATOH7 PIK3R3 SLC25A47 TPO PPP1R10 RGS14 HLA-DRA LMAN2L WFDC5 BCAT1 TRAF3IP2 C2orf66 SNRPN SCARB1 IFT88 TP53 CCR4 MASP1 HOXA3 RPTOR PELI2 DUSP29 KCNK2 HEBP2 LRIG3 MLNR DYRK4 MSI1 PEX10 KLF10 ITGB5 LZTS2 CAMKK2 SLC47A2 PRELP DOT1L ACADS GCNT4 ATP2B2 CTSD PRRC2B DYNLL1 PAPSS1 HLA-DOA LMTK2 TBX5 ATP5PD ARHGEF16 ZNF74 TPCN2 GAS7 MTHFD1L ARHGEF10 IER2
Column: 41467_2020_15065_MOESM3_ESM.xlsx-PEG_MOMENT-Unnamed_3
Caption: Next, we performed mixed linear model-based association testing of **2**  Supplementary Dataset 2

Genes (322): GPER1 PSRC1 ALDOA LRRFIP1 SLC2A12 RAD51B FOXK1 VPS25 FKBP5 PIK3R2 KDM1A CAPS2 CPEB3 PRF1 CREM ASIC1 CHMP6 MBD3 PRDX5 GBA3 ARID1B CD2 TRIB2 RPUSD4 ATP8A2 CTSC AUTS2 SMIM14 SLC16A5 ASCC1 LMNTD2 MUC4 SLC25A32 SHISAL2B MYO1A CRLS1 RGS12 MAP2K3 AP5Z1 CCL4L2 HELZ2 PIGV CARNS1 DNAJB12 GATA2 CDH9 SLC4A8 CTU1 FOXC1 MPO ASNSD1 SLC25A19 KCNH8 ARHGAP20 NR2E3 SLC6A6 RRBP1 PLEKHG1 CXCR4 TRIL CSMD3 ZNF750 LIN7B RAB27A DENND2D WDFY4 SLC5A9 B4GALT2 MCFD2 CLIC3 PSMA6 KIT KCNC1 HHAT TRIM34 MCF2L TAMALIN SLC29A3 PSTK SDF2L1 ALDH2 AGAP1 CHAF1B TMPRSS11D C19orf81 P4HB PIK3IP1 SYTL2 GALE APBA2 MUSK INTS1 GPX4 HAL SPOCK1 MATR3 SREBF1 CYFIP2 CFAP65 OTULINL SMIM15 CCND1 CRIPTO TUBB4A SLC7A7 SAYSD1 SLC7A11 DEGS2 FBXO44 LAT2 NKX6-2 BCLAF1 IQSEC1 FOXK2 GOLIM4 BDH2 ARHGDIA TMEM87A SNX29 KRT19 CHRM4 MAD1L1 PLEC PLEKHG4B ENPP4 AKAP13 HS3ST3B1 PLEKHG7 TCF3 TRERF1 ZBTB7C TRAPPC9 ALCAM PRX TMEM221 PDE4D SCARB2 ZAR1 PDGFRL PLAGL1 COL18A1 PXDNL B3GALT4 PTPRN2 DEPP1 RUNX3 ZNF862 SELENOT GLI2 PPM1M VPS11 KCNK15 CPSF4L ACVR1 EPX GSE1 RSPO2 CLEC17A TP53I11 IL17RC BEND7 CEBPA NDUFS6 STX10 CACNB2 GPR18 IER2 ZGPAT BBOF1 MPRIP SLC14A1 INPP5E SEMA4G MXRA8 PIP4K2A LGR5 KIF26A ARL15 CLDND2 RDH14 ARHGAP22 CSGALNACT1 PPAN-P2RY11 ACBD6 ATL3 PPP1R12B ASAP1 PRR3 E2F5 FDFT1 FLI1 PROM2 RALGDS STARD7 DAXX ISG20 HELT ZFPM2 ZNF296 FBRSL1 CCDC62 HSPA5 CXCR2 TMC7 RASL11B PPP1R13L TAF1D SQOR AFMID CDC42 PLCD3 RPL37 ADCY6 WDFY1 PATJ HS6ST1 CASS4 RPS6KA2 STK17A PFKFB3 EFCAB13 KCNN3 SYNJ2 ADAMTS20 NEDD9 SAMD4A JAKMIP3 MAGEL2 BICD2 DAD1 RAD23A DIAPH1 GRK6 RAB18 STK32C CNIH2 BDH1 MCC ACTL6A KCNMA1 WNT11 LRFN1 CYP2W1 NPC1 WDR82 SMIM8 RORA SMIM24 KIFC1 SH3BP2 EIF3L IGHMBP2 DENND1B MYL5 GBF1 IL10RA PGPEP1L ZNF420 COL11A2 KAZN TRIM15 RDH10 REC8 NTM EPOP ANGPTL6 NEK2 MDFI DICER1 ACSF3 STK38L EBF1 ACTG2 BCL11A AHR PPM1F KRIT1 ITPRIP ZNF311 CSPG4 RPS18 COL5A3 ASPNAT CCDC88A HSP90B1 ABCG1 ADAM17 PTPRG ARHGEF7 MAP4K2 TUNAR SLC39A13 HYAL3 TMEM201 SNAPC5 SLA RILP ATOX1 EIF3I RBM12B CDH6 TGFBR1 MEF2C PPIC P2RX1 MOV10 CCDC154 MISP MYO1D SAP30L DPYSL2 VXN SESN1 UBE2D2 AP5B1 GOSR1 CD68 SLC25A45 TCTN3 SOCS1 ZBTB7B PRKCZ
Column: 41467_2020_15065_MOESM2_ESM.xlsx-SGPD_MOA-Unnamed_3
Caption: mixed linear model-based omic association excluding the target testing of 263,264 CpG probes across **1**  Supplementary Dataset 1

Genes (368): EPHA4 DZIP3 BDH1 ATP6V0E2 SEPTIN9 ACVR2A MPI ATG7 RPS6KA4 MRAS LAMC1 PILRB MEF2C INTS15 LMNA COL5A3 CMPK2 LRTM1 CHRNA1 LOC728743 FDFT1 KIF1B LRRC36 PRKCZ EXOC3L4 TRIB2 OAS1 SAMM50 YTHDF3 IER3 PLEKHG4B CXCR4 METRNL PPP1R27 SLC22A25 SLC16A9 RASA1 GUCY1A1 ARAP3 CD5L PC LGMN MYH11 NUP210 PHF13 RRP15 FRMD5 NRP1 FAM168A ACTRT2 SLC2A5 RORA BDH2 ALCAM C19orf81 SEPTIN8 PPM1N MLLT1 FLVCR1 TCERG1L DAPK2 SQSTM1 NUDT18 RBM38 RGS12 LDLRAP1 AP3D1 KIF26A PTBP1 HDDC2 CHD7 ZYG11A PSME4 EBF1 HAPSTR1 DAP RGL2 QRSL1 ZNF827 GJD4 VRK2 DTYMK ALKBH2 CRIPTO HLA-DMB PGBDF CSGALNACT1 RFFL TM9SF4 LAIR1 CARS2 CCL4L2 PAX3 VEZF1 SFMBT2 XXYLT1 FMNL2 IGSF6 ACOX3 GOLT1A AP5Z1 SLC7A5 MYO18A TTC36 KIF13B RAP1B TCHHL1 RUNX3 KIF21B CAPS2 GPR18 CCDC182 HDGF SMARCC2 TRAPPC5 LDB1 KCNH8 POU2F2 SPRED2 KLF1 SLC20A1 MICA EIF3L NXF1 THEM6 LRRC2 NAXE CFAP65 MYH10 KRTAP4-2 P4HB MAD1L1 NDUFS2 C10orf71 FOXO6 PLCB1 GALK2 DDAH1 ERICH1 REEP4 TIMM10B CMTM7 SLC25A44 KCNMA1 SLC16A5 RNF182 BMP6 XIRP1 CFAP251 ARHGEF3 B3GNT5 CD72 LPP PRKAG2 MAFF PTPRE ZNF219 TREML1 ASCC1 HOXB2 TMBIM6 RAD23B INPP1 COL18A1 MPC2 RGS8 SH3BP4 MNT TNFRSF17 PRKCE BRI3 CHRM4 KLF6 COQ8A DHRS12 ADAMTS20 PMEL RELB PDE7A ATAD3B ORAI2 ZNF608 TLE1 EIF4A2 PARP1 MFSD12 SMIM8 CACNB2 MISP PRDM8 GPD1L EDEM3 HSPA5 SHISA9 ESYT3 COL16A1 NOTCH1 FLNC GIPC1 JAK3 SLC46A3 TRAPPC9 PRKCB ERLIN1 TOX TGFB1I1 EDEM1 WEE1 USP6NL GPER1 ADCY6 MACF1 KXD1 SGK3 KCNQ1 ABHD8 PLAGL1 S100A2 TRIM65 CPEB4 HELT BRD2 PGBD5 NTM SESN1 RPS6KA2 KRTDAP CDX2 PRF1 CDH6 TRIM40 GFPT1 ADPRH SLC17A9 STRA8 HTR3D BAX EXOC6B RIPOR3 PRTFDC1 DHRS3 RGCC ASPNAT NFIC ASAP1 SLC36A2 CAMK2A SETBP1 TRIM10 SLC22A11 AFF1 CNNM3 UNC13C ZNF267 SESN2 SLC8A1 BATF2 MESP1 CERT1 EDN2 PHLDB2 LPIN2 AKAP6 HS6ST1 WASF2 MCF2L MBNL1 DNMT3A DNAJC30 TRIM39-RPP21 GUK1 MREG AP2A1 VPS37B STK17A SALL3 PTF1A ASB16 ANGEL2 ZNF622 TSPAN17 ITM2C CSNK1E CPSF4L NME2 ZNF311 SLC7A11 SLC2A7 TMEM9 ADSS1 PLPP3 ARFGAP3 GPRIN3 PSMB8 CFAP74 SLC5A9 NCOR2 GNA12 VASH1 ATP13A5 MAP2K3 FASN REC8 CEP135 STK40 IFITM10 USP22 STIL ALAS1 KREMEN2 RNF19A SPATA18 APBA2 TRIM47 MAP2K5 TRAF1 ZNF266 ALX4 ARID5B SDF2L1 FRRS1 MAEA SCARB2 KIAA1549L MAP4K2 PAOX PIP4K2A USP19 CLDND2 DCTD SERINC1 IGSF10 KIT TTYH3 MAP6 PARP10 CYP26A1 CEP70 HYAL2 CABIN1 PIEZO1 LRRC32 MS4A6A WDFY4 TENT5C RPS6KA1 IRAG1 PPP1R10 CHPT1 RIMKLB ESD TPST1 CLEC2L DOCK3 FOXC1 RAG1 RGS1 ARHGAP20 DRC12 CHL1 ADAMTS19 C6orf136 CAPZB RFC2 PLEKHG6 APOLD1 RMDN2 CELSR3
Column: 41467_2020_15065_MOESM2_ESM.xlsx-SGPD_MOMENT-Unnamed_3
Caption: mixed linear model-based omic association excluding the target testing of 263,264 CpG probes across **1**  Supplementary Dataset 1

Genes (13): VPS13C LRRK2 UCHL1 EIF4G1 DNAJC13 PLA2G6 PINK1 SYNJ1 HTRA2 SNCA DNAJC6 CHCHD2 ATP13A2
Column: 41467_2020_15065_MOESM5_ESM.xlsx-Meta_MOA-Unnamed_3; 41467_2020_15065_MOESM5_ESM.xlsx-Meta_MOMENT-Unnamed_3
Caption: (Bonferroni-adjusted significance threshold, p < 2.18 × 10−07; Fig. 2; Table 2; Supplementary Fig. **4**)  Supplementary Dataset 4

Paper: PMC7060318
